Paper: PMC9503733
Source: Rummagene, which extracts columns of genes from supplementary tables. Genes are given as human symbols even where the study used another organism, and not in the table's order.

Column: nanomaterials-12-03110.nxml--Formula_Code; nanomaterials-12-03110.nxml--Formula
Caption: The %yield ranged from 50 to 80% for all preparations (**Table 3**)  Physical characterization of CS-LC nanoparticles and desirability values showing the optimum formulaF1F2F3F4F5F6F7F8
Genes (6): F8, ATP5PF, F7, F2, F5, F3
